Paper: PMC8252845 (part 7 of 57)
Gene lists read by software from the paper's tables and supplementary files (Rummagene). Names were converted to human gene symbols, whatever the organism studied; row order is not kept.

Column: mmc5.xlsx-TotalGO-Unnamed_30
Caption: Multimedia component 5
Genes (893): DEFB4B, ARHGAP5, BAG1, ACVR1C, WWC1, ACTG1, WNT3A, ADAR, KRAS, AMFR, RNF43, NBN, CDC34, NAMPT, POR, TBXT, CDK6, SNCA, METTL3, LDLR, GFRA3, BCL9, EGR2, ACTB, VEGFA, DUSP10, VPS35L, BCAR1, FOXO3, RAB14, TIAM1, ARF4, SP1, ELAVL1, CUL2, THRB, DNMT3A, TIMP3, PRKACB, GADD45A, ING5, DAB2, IMPDH2, HNF4A, COMMD1, DUSP1, POSTN, CARM1, CDK4, IGFBP3, IRS2, IGF2BP1, PIKFYVE, UBE2N, FURIN, TACSTD2, PTCH1, FGFR1, IGF2BP3, TLR3, GMNN, CSNK1A1, SNX6, L1CAM, JAK1, NAA10, NCOR2, TP53BP2, VPS4B, MTDH, FGB, IL6, CACNA1C, HMGA2, WNT7A, EGLN3, KLB, PTGER4, FOXO4, CSF1, ELF5, MSH3, PDGFA, HMGB2, TIMP1, SOCS4, NODAL, RET, ANAPC1, BMP7, BCL10, NRAS, CYBB, CA2, TLR2, MAP2K1, FOS, BNIP3, MLEC, GDNF, CDKN2B, SOX4, ABCB11, TBK1, FGFRL1, KIDINS220, CXCL5, CASR, FCGR2B, PRDM1, ILK, ANK2, FADD, EZH2, XIAP, AHR, ROBO1, MAPK3, SOCS2, EGLN1, MDM4, TNF, IRF1, GDF5, PLOD3, TP73, HPGD, PPP1R13B, YOD1, SOX2, XPA, HMGCR, NFIA, HRAS, NDST1, PDLIM5, BNIP3L, MAP3K1, CLCN3, GJA1, ERBB2, EIF4A2, STAT1, IFNGR1, SMC1A, ADAM10, MAPK7, VAC14, SIRT6, BRCA1, SNAI2, FBN1, DAPK2, LAMTOR5, TGFB2, ALCAM, IRS1, PLXNC1, VAV3, SRF, MAD2L1, HNRNPU, UBE2C, MAP3K5, SFRP2, CDK16, IL13, TIMP2, TNIP2, UBQLN1, CCND2, CHEK1, SETD2, KDM6B, GRSF1, FOXP3, TRAK1, CPEB3, TNK2, ID2, RAC1, PAPPA, HECW2, HUWE1, PIK3R3, HSPG2, JCHAIN, BCL2L1, CEMIP, NOS3, WNT1, SATB1, YY1, SRSF1, SPARC, CDX2, TP63, SCARB1, MTOR, KIF23, BMPR1B, NR1I2, CAV1, PPP2R1B, KRCC1, CACNB3, DRD1, POU5F1, MSH2, SPIN1, PCGF2, PDCD4, QKI, TGFA, PTPRO, TYMS, FZD3, MTSS1, RTN4, PTTG1, GPC3, ANXA2, TCF7, GPD1, ARID2, COL5A2, MMP11, SNAP25, MN1, ATG12, NCOR1, SETDB1, RGS2, APC, IGFBP2, PAK2, CLDN1, RORC, HOXA5, PDGFC, RAD51, MYB, CD276, ROCK1, AXL, PROX1, VEGFC, CDC27, TERT, IRF5, FOXP1, GLI3, RPL11, TLR7, APOC3, CDC7, IL10, MDM2, YAP1, APOB, TRAF2, PARD6A, ARID4B, FKBP1B, IKBKB, TNFSF13B, TAB2, CADM1, SPI1, BUB1, TXNIP, TRAF6, FGF8, P2RX5, PCNA, KIT, MAGI2, ATR, PBX1, DOCK1, RASA1, DERL1, RNASEL, CD40, CACNB2, PRKCB, CCR6, PLK1, GCM1, LGALS9, TRIM71, NLN, PKD2, SMAD7, TSHZ3, POU4F2, CASP3, TSPYL2, PTPN9, RELA, NFKBIA, LRP6, SRGAP2, WNT4, ARIH2, STX1A, CAMK2D, FOXA1, RPS6KB1, MPL, CCL7, RDX, PITX1, ZAP70, RPTOR, PLXNB1, UBE2A, TNFAIP1, ATG5, MSLN, FGA, POLR1H, ATM, DMD, DLC1, HOXB8, IGF2BP2, RAD50, ERCC8, NASP, CSF1R, SPDEF, MORC3, SLC1A2, LRIG1, CDKN2C, BTRC, GRB10, VAMP2, CKB, HES1, MED13, HNRNPD, PIAS3, KCNH2, MYH2, APOE, BMPR1A, EN2, SPRY2, EYA1, CDKN1B, ZEB1, RRAS, HDAC8, MEF2C, MAF, SMARCA4, TTK, EPAS1, NET1, DOCK7, RB1, NCOA3, HOXA9, MCM8, KLF11, RAB5A, FAS, WNK1, PKD1, TOMM20, MAP3K8, KCNH1, MAP3K7, VPS18, CYLD, GATA6, WNT10A, DAXX, HMGB1, SMAD2, MEN1, RAB27A, ANAPC16, SOX9, TICAM1, ACTR2, CEBPB, MET, CXCL10, BIRC7, CDK3, PPP2R2A, CDC42, CBLB, CXCL8, IL1B, ITGA5, ACKR3, HDAC1, ABL2, PPARA, SOCS1, CDC14A, SERPINE1, NOD2, HMOX1, PTK2B, IGF1, ETS2, MAP4K3, SKI, EDN1, AGO2, MEF2A, TP53, INPP5D, TGFBR2, HSPA8, JADE1, PMEPA1, STAT5A, NF1, CYP2J2, RAF1, RASGRP1, WT1, USP13, CLU, STK11, RORA, GIT1, PTX3, MAGEA3, CDK1, HELLS, NR2E1, INPP4B, DGUOK, CD226, RHOB, PA2G4, PAK1, GRM4, SMARCD1, MMP1, BMP6, GSK3B, JMY, USP18, PDGFRB, TNFSF10, SLC2A4, FMR1, CTHRC1, MAP2K3, TGFBR1, INHBB, GNAI3, ARPC3, KDM5B, STMN1, PLAU, MSH6, HDAC6, RAPGEF2, SMAD3, CNR1, MMP9, ITGB8, CCNT2, ANXA1, RICTOR, CLTC, PCK1, PKP4, SYK, TCF21, DAPK3, APP, CD24, KAT2B, ABCG2, AKT1, LTF, ITGA6, TAF10, IFNB1, SERPINI1, PAX8, HMGA1, NOTCH3, NANOG, ZNF513, ERBB4, NMI, LIMK1, MIF, BMI1, PDGFRA, ATF4, ZFPM2, SMO, PER1, RAD21, ERBIN, PSMD9, RHOA, LRP1, DLL4, IFNG, PPARGC1A, PTPN11, MAPK8, TBC1D14, RBBP4, NFKBIB, PHLPP2, BTK, GATA3, PSME3, KLF2, CCNT1, DTL, CISH, CDH1, BTG1, CCL1, SGPP2, NCOA1, PROP1, SOCS3, NFKB1, PRKD1, EFNA3, CD93, MSC, PRMT5, YES1, SHC1, MRE11, PRDX3, SMURF1, KLF4, ETS1, JUND, GSTP1, NR4A2, PTK2, AIP, TNFSF12, ATG4B, CDH2, BID, TGM2, RUNX3, RARB, INPP5J, CYP2C19, LAMC2, PTPRF, PGRMC1, BCL2L11, BMP2, NOX4, TCL1A, GABARAPL1, TGFB1, SMAD4, PTEN, PLAT, IQGAP1, ACVR1, STAT6, ANGPTL1, SATB2, TFPI2, CREB5, MGMT, JUN, UGT2B15, SIAH1, VCL, COL1A1, FSCN1, HNRNPA1, MMP3, ITGB3, RAP2A, NOTCH1, ARL6IP5, MMP14, SOX5, MAPK13, STK4, MYO1D, EPHA2, POMC, HIF1A, PLAG1, SECISBP2, COL1A2, BCL2L2, CBR4, IGF2, PKIA, FOXF2, LEF1, CLOCK, UCP2, CCN1, OLFM4, MLH1, PDE4B, ARID3A, GNG13, IL18, SFRP1, PRKAR1A, ESR1, EGF, TSG101, BCL2, GPNMB, SALL4, THBS1, HDAC4, ANK3, HOXA7, TGFB3, NCKAP1, SFPQ, CBL, TRIM68, LIF, BIRC5, DKK1, SFRP4, MAP3K10, CCL5, WWP1, NLK, NPC1, NRP2, SERPINB9, PROS1, CCND1, IGFBP5, GNAI1, OXTR, TERF1, CPT1A, TNFSF11, CCL2, GRB2, ABCA1, TCF3, SOD1, RAB1A, NFIB, OSBPL6, ITGB1, TNFAIP3, BMPR2, MAPK1, SPHK1, CCNF, PPARG, POLE3, CCNB1, EMP3, AKT2, YWHAG, VSNL1, XRCC5, CARHSP1, CCNE1, SDC1, IL12RB2, BBC3, RUNX1, ARPC5, TAF9B, LZTS1, SAP30L, KIF26B, E2F1, E2F3, RXRA, TWIST1, NR1H4, SMARCC1, PTPRD, DDIT4, PATZ1, ITIH5, ITPR1, CAMK2G, CD8A, MYH9, ANG, PIK3CD, EIF2S1, RBFOX2, NR1H3, EP300, MMP7, GSR, HDAC2, TRPS1, MMP15, TAB1, COL4A1, PRKDC, PRKCZ, SUFU, NRF1, REST, CENPF, PRDX1, FZD7, RASSF1, NCAN, PALS1, GLUL, ARID1A, NEDD9, NPNT, UBE2I, MAP3K14, BECN1, MZF1, IL4, APAF1, CCNA2, SRC, TF, ZNRF3, USF2, NOTCH2, BASP1, S1PR1, FEN1, PIK3CB, USP14, NTRK2, RNF2, MCL1, MUC1, JAG1, S100A9, PIK3CG, ERN1, STC2, PON1, PSAP, TFPI, SHANK2, RAB10, CD274, TLR4, FOXN3, CDK2, MEOX2, SOX6, S100B, PIK3R2, FBXO11, TRIM32, ERBB3, TGIF2, BAX, PSMD10, CCNE2, MITF, CCL22, MAPK14, MYD88, SREBF1, GLI1, ACLY, ADCY6, ICOSLG, DDR1, FGF2, ZEB2, PRKAA1, PIK3CA, RAP1B, CCN5, KREMEN2, TRIB3, S100A8, PIAS1, RASSF2, TBXA2R, ACVR1B, KPNA4, LOX, BCL6, IFNAR1, CRKL, CTNNBIP1, ESR2, FOXO1, PDGFB, LLGL1, TRADD, STAT5B, HBP1, IL25, FGFR3, GPM6B, CORO1A, DYRK2, FANCA, CDKN1A, PGR, JAK2, CHGA, IRAK1, NTRK3, RAB12, PPIF, FASLG, MAZ, JAK3, SLC26A3, TGFBR3, HK2, SDC4, TDG, HOXB5, NR4A3, PPIB, EGFR, XBP1, LGALS1, PRKCD, TFRC, CTNNB1, RHOBTB1, SPP1, POU2F1, FOXC1, SLC6A4, IL12A, AMOT, MAP2K7, IL10RA, TNFSF13, CASP8, FOSL1, BDNF, PTPN1, SAMHD1, DVL1, IRF2, CCN2, MECP2, PAM, PAX3, PIK3R1, FGG, SYT1, RAB13, CBX7, SIRT2, GREM1, KBTBD2, FGFR2, NR3C1, STUB1, HTR1B, ENG, TNFRSF10B, SOCS6, COTL1, ZIC3, JUNB, ABL1, PRKG1, TFAP2A, NLRC5, SRR, KDR, RRAS2, SPAG9, MYC, FBXW7, STAT3, ADAMTS9

Column: mmc5.xlsx-TotalGO-Unnamed_31
Caption: Multimedia component 5
Genes (915): HOXB7, CHRM1, CD68, FASLG, BCL10, TAB1, E2F1, YES1, RORC, TFRC, KDM6B, BMPR1A, RAP1B, PKP4, TGIF2, TUSC2, PTPN2, STX16, SLITRK1, KLF2, IL12A, ITGB3, ARL2, SYT1, STAT1, RAF1, RAPGEF2, HK2, HDGF, PTK2B, MMP2, PHC2, TJP1, EZH2, ARPC3, ESRRA, WNT3A, MMP14, RHOC, RAD51, PIK3C2B, PKN2, GPC3, MTPN, CTNNB1, KRAS, MAP3K8, CD44, NPTX1, BRCA1, MMP9, PSMD10, IQGAP1, CCNL1, VEGFA, TIMP2, SDCBP, BCL2L1, AGTR1, KLK10, CORO1A, FGF2, PDLIM7, TIAM1, FOXC1, TGFB1, ADAR, RUNX3, JAG1, SMARCA4, ABCC2, PLAUR, ROBO1, MEF2D, UBE2N, HMOX1, CIT, DCUN1D2, FRAT1, TGFA, SERPINI1, HRAS, IKBKB, MZF1, SKP2, MAP2K1, ACSL4, CBLB, JADE1, GJA1, ARHGDIB, CDK6, PER1, TYMS, GDNF, TAB3, UBE2A, ELAVL1, PRKDC, MAP3K5, ARPC5, PCBP2, DUSP2, ANXA1, APOC3, COL1A2, RYR3, PKD2, BCL6, RAC1, TP63, IFITM5, MAZ, HAS2, RAP2A, GMNN, JUN, SIRT1, MMP7, PAK2, CLU, SH3GL2, CKB, PDCD4, POMC, IDH1, VCL, DLC1, LRP6, EED, SLC33A1, COMMD1, SPRY2, XIAP, PRKCD, ACKR3, EI24, N4BP1, GSK3B, FGF8, ACTG1, CXCL12, TNFAIP1, HDAC9, PPP2R1B, BAMBI, SMAD7, STC2, PPM1K, ITGA6, ALOX5, ERBB4, SERPINB5, USP13, ESR1, STK11, ACLY, NOVA1, ENG, CSF1, BMP6, PAX6, LEFTY2, TLR4, ACTB, VHL, RELA, MCL1, NCAPG, TFPI, CCL20, NFKB1, HIPK1, MT-CO2, KDM2A, RARB, NTRK3, ITGA5, IL33R, EGFR, PIK3CA, S100A8, PCK1, SOCS6, TBXT, OXTR, SGPP2, DIRAS3, NOS3, CDKN2B, STAT3, GRB2, SPRY1, MTFP1, SFRP4, NR1H3, ILK, NASP, HTR2C, CYP2C8, AR, CEBPB, JAK1, IRF9, MYADM, HBP1, CBX7, ATXN1, NCOR2, SNCA, BRD7, SHANK2, ADCY9, NR4A2, TSG101, ADAMTS9, CLOCK, MAPK8, FGF7, RFX6, AKT2, JCHAIN, SNAI1, ADRB1, HECW2, MMP15, ABL1, NOD2, MAP2K3, FBN2, INPP5J, SATB1, PPIF, RAB27A, GNAI1, SMAD2, PIK3CB, IRF1, CYLD, CALCR, CDC25A, AMFR, MSH6, PPARGC1A, GNAI2, SOD2, GIT1, TP53INP1, NRP2, CPEB4, CSNK1A1, MYBL1, TP53, FBXW7, VPS35L, LIN7C, MEF2C, MTDH, CDK16, MRE11, GDF5, HIF1A, LIF, TRAF6, DNMT3A, YY1, BDNF, DUSP1, CHD9, TAF9B, APOE, FOXJ3, CCDC88A, DNMT1, RASSF2, PPP1CC, MAFB, PIM3, ZEB1, NABP1, FGG, ING5, MDM4, IGF1R, LGALS1, CDKN2A, SOX7, ITGB8, MMP3, CARD10, ANK3, CXCR2, PDGFRA, RAB10, PLK1, ANXA2, TNFSF11, MLEC, HOXA5, VSNL1, DEK, NFKBIA, DNAJB11, SMURF1, RUNX2, HDAC2, HOXA1, MMP16, LPL, UQCRFS1, LAMP1, EIF4A2, RNF123, PRKAR1A, POU5F1, RAN, ECM1, KLHL20, CCL2, BIRC5, KLB, GABARAPL1, CDK4, SETD2, TREM2, NAIP, SFRP2, FOSL1, TNFSF13B, MTOR, HMGB1, CTCF, CASP3, CD274, HIF1AN, FBXO31, CDC34, VAV3, PRKD1, SLC5A5, PAX8, MORC3, DKK2, CCL22, TTK, CAMK2D, ID1, PSME3, SOCS3, BTG1, PIK3R1, PROX1, TRAF2, MEPE, CCR1, SOD1, DAXX, TGFBR2, FGFR1, GNG13, MAF, TAF10, MRPS27, WNT10A, FOXN3, BCL2L11, CCNB1, NCOA3, PSMD9, ITIH5, SLC7A5, PHLPP1, PKD1, SRSF1, SPARC, TPM1, PRKACB, ARHGAP12, SOCS4, IL10, PTPRO, HOXD8, IRF7, ATP5F1B, SPRED2, SEL1L, MYC, BID, IRAK1, SNAP25, MAGEA2, NOTCH3, DLL4, MRPL18, HOXA7, CLTC, CEP41, BMPR2, DOCK1, EHD2, MASTL, TNK2, TGFBR1, KIT, CYP7A1, MCAM, DNMT3B, ADAM9, ACVR1C, ING4, BCL11A, FZD3, PSMA3, HOMEZ, REL, NR1H4, TSHZ3, MBD2, GRB10, SPRED1, COL5A2, TRIB3, THBS1, HUWE1, COL3A1, KCNN4, EIF4G1, TP53BP2, HADHB, CCNA1, TNFSF12, HNRNPK, CACNB3, FLOT1, PTGER4, YOD1, FGFR2, CEMIP, NCSTN, SMC1A, FOXM1, PIEZO1, ADCY6, ATG9A, LOX, APOA5, BGLAP, TRIM8, NRAS, RPTOR, ITGB1, LAMC1, GAPDH, TFPI2, ATF3, SHC1, CTHRC1, FADD, HMGA1, YWHAG, LEF1, TOPORS, SYK, JAK2, WT1, GNA13, NR3C1, CLCN3, TCF12, MSC, ATG4D, SEC24D, BECN1, ALDH5A1, CASP8, CCR6, S100A9, PON1, HIPK3, TOB2, APOB, WNT4, TF, ANG, HMGA2, DYRK2, PEBP1, IGFBP5, IL17A, LHCGR, VIM, PRKCB, TLR3, LTF, CDK2, S1PR1, FOXO4, SREBF1, PTPN11, PTTG1, FOXP3, NANOG, BMP2, GATA3, EP300, PRKAA1, CXCR4, SMARCC1, ATF4, SIRT6, CHUK, CREB5, PTPRD, EGLN1, DKK3, TFAP2A, COL4A1, NARS1, HNRNPA3, CAV1, BNIP3, ALK, STUB1, PPP2R2A, HSPA1B, BRCA2, CDC42, TRPS1, IFNGR1, HDAC6, WNT1, PIK3C2A, APP, CCND1, NKX3-1, IRS1, SFRP1, RPL11, IRF4, ROCK1, SLC16A1, EDN1, MTTP, RCOR1, NBN, MCM3, PSAP, TRAF7, RPS6KB1, ARID3A, DVL1, HOXC13, EYA1, LGALS9, ATM, RECK, HNRNPD, PRDM1, PIK3CG, STK4, TOMM20, IL4, CA2, FASN, VLDLR, HOXB5, MECP2, ERBIN, ST7L, CCNE1, USF2, NLK, ALCAM, RAD21, POLD1, MFN2, BBC3, RASA1, NAA10, ANO1, PLOD3, LASP1, UBE2C, NTRK2, SMO, IL18, RAB11FIP1, GLUL, FCGR2B, TNFRSF11A, ARID1A, TGM2, BMP7, G6PC1, RPS6KA4, EPHA5, SRC, TSPAN14, SALL4, PDGFA, TNIP2, NOTCH2, S100B, EIF2S3, NPC1, PIK3R2, TRADD, BAX, ABCA1, AKT1, RAB5B, MMP11, RICTOR, NOTCH1, MUC1, RGS2, GFRA3, TCF7, NF1, GLI3, IRF5, MEF2A, TNFRSF10B, FOXO3, SERPINE1, ARHGEF2, TP73, HDAC4, CD40, CBL, CDKN1B, ITGA9, MARF1, BCL2L10, TIMP1, STX1A, NCKAP1, VAC14, DDIT4, MAD2L1, PLAT, CNR1, MAP3K7, PPARA, CCNT1, JPH2, NR1I2, XBP1, ULK1, MAP4K4, FMR1, SCARB1, CLDN1, NR4A3, TAP1, MET, TAB2, IL17RB, OLFM4, WNT7A, RAB12, TXN2, CTNND1, CXCL10, FZD7, COL1A1, INPP5F, TRIM24, GSTP1, RAX, OLR1, TGFB3, SPI1, RHOA, PTK2, CDK19, STAT5B, GPD1L, TCF21, SOX4, SUFU, EGLN3, IGF2, RUNX1, TERT, ICAM1, EEF2K, PLS1, HES1, CPT1A, ESR2, AXL, POU4F2, PTEN, FGFR3, ID2, PTCH1, IL1B, BMF, SAMHD1, VPS4B, AHR, FGA, CYBB, MYH9, CHEK1, BTG2, ACSL1, SRF, MEIS1, PRKCE, INPP5D, ERBB3, MSH2, DKK1, MAP3K10, TCF3, KCNH2, IGF2BP3, RDX, PIK3CD, SH2B1, MAPK1, ERCC2, MEN1, MITF, JUNB, MLH1, BUB1, BIRC7, PDLIM5, ANLN, KDM3A, TNFAIP3, FURIN, EGF, WWC1, TBPL1, PAM, TLR2, EPAS1, NEFL, RORA, ICOSLG, PIAS1, SEMA4D, CCL5, PROS1, UBQLN1, CPD, DAB2, MYB, RASSF1, SP1, PTHLH, TICAM1, TET1, NID1, ARF4, HAL, ADAM10, MTA1, HPGD, CDH2, AGO1, GSR, SLC6A3, SOX6, P4HB, MAPK14, ARNT, HOXB8, RHOB, MYCN, NPNT, POLE3, HMGCR, IFNB1, ZEB2, INSIG1, GLI1, FANCA, METTL3, CDH5, CAB39, DLL1, CCNA2, ANK2, PIK3R3, GREM1, HPSE, PRDX3, RB1, LRP1, AMOT, DERL1, PEA15, IFNG, RTN4, RNASEL, RASGRP1, MYLK, IGF1, ERN1, SIAH1, CCL7, NOX4, KAT2B, AGO2, ANAPC16, NLRC5, UBE2I, MCM8, TACC3, DUSP10, ARL6IP5, RNF2, TWIST1, BCL2, PTGS2, HLA-G, SOX9, CCL1, SRGAP2, MDM2, CSF1R, HERC4, RHOBTB1, MALT1, PDCD10, SPP1, CDK1, PDGFRB, AURKB, BMI1, SMAD4, SIRT2, NMI, LAMC2, CCN1, MYL9, SOCS1, KDR, SPDEF, SLC6A4, BTK, ACTR2, HSPA8, LZTS1, TGFB2, LIMK1, IL10RA, SFPQ, PRKG1, JAK3, SLC26A3, FOXA1, SDC4, LGR4, CREB1, SMAD3, DRD1, CACNB2, FOS, PRKCH, PPP2R5E, SNX6, DAPK3, SRCIN1, IGFBP3, DGUOK, BACE1, UBTD2, MYH2, MCM2, GADD45A, STAT5A, PPARG, SYCP1, PCNA, IRF2, BTRC, SLIT3, TRIM71, APC, USP18, CCND2, RND3, MPL, FLOT2, TNF, ERBB2, FBN1, IL6, MAPK9, TICAM2, MECOM, POR, PAK1, NR3C2, HDAC1, TNFSF13, CDH1, LDHA, RXRA, PDGFB, PBX1, SNAI2, MAPK3, ACVR1, UCP2, IFNAR1, RAB14, TWF1, FOXF2

Column: mmc5.xlsx-TotalGO-Unnamed_32
Caption: Multimedia component 5
Genes (882): CCNF, RHOA, SHC1, ESR2, MEN1, ULK1, TRADD, HRAS, MLEC, XIAP, NFKB1, SLIT3, DET1, MMP16, PCGF2, FLOT1, FGFR2, TRIM8, BNIP2, PTPRO, SMAD3, SOX2, PIAS3, SSX2IP, MSH6, EP300, RAF1, PIK3R3, KDM5B, CCNE2, ANGPTL4, CEMIP2, ACVR1, SOCS6, POSTN, CARHSP1, CERS2, DUSP10, SDC1, RUNX1, LDLR, FGG, NOS3, NF1, STK4, ZEB1, SATB2, TET2, PHLPP2, SIRT2, PRKAA1, IFITM5, HLA-G, FBXW7, MGMT, GNAI1, COL3A1, LLGL1, STAT6, CCND2, ITGA11, CD226, KIF26B, JPH2, CCR1, FCGR2B, PGR, MAP3K12, MET, TICAM2, OLR1, PKN2, TNF, PDGFB, PTEN, HES1, ACTB, GJA1, JUND, CYP2C19, EEF2K, FGF2, ERN1, CDK3, LPL, NCOR2, ROBO1, TRIB3, HTR2C, BTG2, CHGA, ZFP42, POLE3, SOD1, TGIF1, TNFSF13B, MARCKS, POU4F2, MFAP4, CCNA1, MYO10, SPRY2, ATF3, HIPK1, CCN2, PROS1, MCL1, CKAP5, E2F2, SCARB1, BMP2, GADD45A, DAPK1, PALS1, WWP1, SOX7, PIAS1, CLDN10, CSF1R, RAB1B, MDM4, CDK1, NODAL, ACSL1, DAB2, GAPDH, PTX3, VAC14, MCAM, WNT1, BMPR1B, TGFB1, TAB1, DYRK2, MALT1, CLU, GATA3, MXD1, SYT1, SMAD1, TRAF6, GDNF, IL17A, SNCA, ADAR, PDLIM5, CDK4, TGFBR1, LIMK1, TGFB2, COL10A1, RHOC, NAV3, KAT2B, RAP1B, RPS6KB1, TP63, MEF2D, MAP3K5, INPP5J, RAB1A, CAPRIN1, LOXL2, CDH1, KLB, APOE, THRB, TCF3, NTRK2, PBX1, OSBPL6, CASP8, SERPINB9, HMGA1, ARIH2, PHC2, BCL10, ID2, VAV3, NKX3-1, BCL2L11, PCNA, E2F1, FMOD, DDR1, NFATC2IP, NCOA1, CDC34, SERPINE1, NR5A2, APAF1, DHFR, EZH2, S100B, ATR, SALL4, SNAP25, ATG16L1, JARID2, SFRP2, CXCL8, IGF2, SMAD2, CTBP1, CBL, TIAM1, CDC42, TMEM64, AGO2, SPI1, RB1, TGFBR3, IRS2, UBE2C, SIAH1, CXCL12, PPARGC1A, APC, LGALS1, PIKFYVE, ATG4C, PIEZO1, PAK2, SELE, CYP19A1, HSPA4, MMP9, DICER1, CDKN2B, CSF1, MTDH, MEF2A, EHD2, DKK3, PRDM1, PDGFRA, IGFBP2, PSMA3, CORO1A, SOX9, CA2, EN2, BCL6, MTA2, MAGI2, ITGB8, MAP3K7, APOB, RAP2A, RHOB, SMARCC1, LHCGR, CAV1, EGLN1, GLI1, GREM1, PLS1, TNKS2, AKT3, HOXB8, COMMD1, TWIST1, NEDD4L, IFNG, DLL4, TSPAN14, PBX2, ARHGDIB, BCL2L10, RAB5A, TP73, PPM1A, EEF1A2, TNFSF10, BNIP3, PAK1, MAPK14, BCL2L1, CDKN1B, PPIF, S100A9, ATP5F1B, NAA10, SUFU, NOTCH2, GNAI2, UBE2I, PATZ1, NOX4, HOXB5, GRM7, DERL1, MAPK3, YOD1, PURA, ERBB2, DAPK2, RAB13, REST, YAP1, VAMP2, TP53BP2, JAK1, NAMPT, TNFAIP3, CD40, PLXNC1, BCL11A, LGR4, PA2G4, RARB, IKBKB, CTNNB1, PIK3CB, ABCB1, AGO1, BUB1, GLUL, SMAD7, RBBP8, MYADM, RAN, SIRT6, RASGRP1, MTA1, MYD88, HMGB2, SLC33A1, MEF2C, IGF1R, SFPQ, RAD23B, ITIH5, PDE4B, PAX6, LDHA, TSHZ3, DOCK1, TIMP2, RAPGEF2, HTR3E, STAT5B, SIRPA, SNAI2, CALCR, PDGFA, NPTX1, CD276, IGFBP3, PODXL, MYLIP, TFRC, ENG, LIF, UBQLN1, NR4A3, RAB15, ACTG1, MYCN, AGTR1, CDK2AP1, ATG5, EGFR, HDAC2, ATG7, ING4, FGF7, STIM1, TRIM24, CBLB, BCAR1, HDAC9, HIF1A, NR1H4, NOD2, XRCC2, ADCY6, PAK4, CD44, PSME3, CBX4, SYK, SPDEF, MSH2, RXRA, CLDN1, ECHS1, GSR, IGFBP5, CTNNBIP1, SH3GL2, SIRT1, PRKD1, DUSP2, KDM2B, FGB, MAP3K14, CLTC, NCOR1, HDAC8, TRAF3, ARID1A, ILK, PTPN14, RHEB, FAS, IRF7, RAB12, SPAG9, PCK1, STAT3, PKP4, VLDLR, STAT1, ACVR1B, MMP24, ERBB3, SLC2A1, AMFR, TRIM32, JAK3, WNK1, PKD2, GPC5, BMPR1A, DKK2, USP14, ANXA1, SP7, FZD6, NKD1, MLH1, RAD51, APOC3, IMPDH2, SRSF1, TNFRSF12A, STAT5A, MFN2, DLL1, PIK3C2B, XBP1, SFRP1, INHBB, TCF21, GRB10, LEF1, HERC4, OXTR, TNK2, CXCL10, COL1A2, GAS1, PTGS2, TLR2, STC2, ABCG2, PDCD4, SNX19, POR, AGO4, AKT1, RORC, RICTOR, PLK1, GATA6, FOXP3, BCL2L2, CDKN2C, PRKCD, INPP5D, SSRP1, SOCS4, FOXE1, TGFB3, ANXA2, LIN7C, KIF23, PIK3CG, FZD3, TBXA2R, SERPINH1, MYH2, EGR2, LRP1, ZFPM2, ARF4, WNT4, KIT, ATF4, CCL1, TREM2, MEIS1, CACNB3, NCAN, CCR6, FBN1, WNT10A, ZEB2, CEBPB, MAD2L1, VEGFA, PRMT5, GDF5, ZAP70, PKD1, TOPORS, CASP3, AR, ABCC2, TAB3, GSK3B, MORC3, CYP2J2, NFATC3, PSMD10, CLOCK, NOTCH1, ERBB4, ARPC3, PPARG, SREBF1, PTPN9, BECN1, IL6, MAZ, PROX1, P2RX5, LAMTOR5, LEFTY2, IRAK1, ERBIN, CCND1, MIF, UHRF1, SETD2, BRCA1, PIK3CA, ICAM1, AURKB, RNF123, DPYSL2, BTRC, BAMBI, HIF1AN, IL12A, RPTOR, THBS1, MN1, FKBP1B, FOS, DNAJA4, IL1B, PIK3R1, CASR, PIK3R2, NFYC, FOXO3, PRKCZ, EIF4G1, MAP2K1, BNIP3L, ITPR1, ANK2, BCL2, SNAI1, TLR4, TIMP1, MAPK8, PRKDC, CDKN2A, CYLD, SERPINI1, MMP3, MAP3K1, TNFRSF11A, IL10, ADAM10, PRKCH, AHR, ESR1, HOXA5, RORA, KIF1B, ETS2, STX1A, CHUK, IGF2BP1, PTK2, IL13, CDK2, PTK2B, WT1, SLC6A4, CCNB1, CLCN3, SRF, NTN4, AXL, SLC6A3, RAB27A, RHOBTB1, ZNF217, SATB1, G3BP2, HSPA1B, COL1A1, SMURF1, NR3C1, TF, S100A8, NANOG, SMO, ARNT, CEP41, CARM1, SULT2A1, IQGAP1, FGFRL1, PDCD10, CCL22, FGF8, KCNN4, ALCAM, GLI3, PDGFRB, CTHRC1, RAC1, LAMC2, IL4, NFKBIA, BSG, LGALS9, ITGB1, ID1, ABCB11, BTG1, CHD4, BAX, CBX7, HPGD, HDAC1, SMAD4, TLR7, CACNB2, MAOA, PSMD9, HNRNPD, HMGXB4, TRAF4, TSG101, MARF1, PPP1CC, BRD7, PPARA, HDAC6, JAK2, HOXA7, CAB39, FOXA1, MSLN, NTRK3, GPNMB, BMP7, CD24, DKK1, INSIG1, ROS1, ITGA5, PRKCB, NRAS, RHO, JCHAIN, DAXX, TTK, COL5A1, IGF2BP2, STUB1, SKP2, IL18, HOXB7, TCF7, RFX6, FGFR1, ARPC5, TERT, RET, CRIM1, AXIN2, TIMP3, CAMK2G, ARL2, FZD7, RTN4, EIF2S1, IFNGR1, PKIA, PIK3CD, FGFR3, GPM6B, SAPCD2, PPP2R1B, JAG1, VCAN, TFAP2A, IL10RA, CDK16, NFKBIB, TNFSF11, SDCBP, MYLK, FOSL1, ARL6IP5, BASP1, BBC3, APP, MAPK1, MAPK13, SIX2, DRD1, EED, RRAS, PRKCE, KLF2, FOXP1, EDN1, ANLN, NAIP, SETDB1, BMP1, ANP32A, ACTR2, GNAI3, CCL2, ANG, STMN1, ABL1, RBL2, KLHL5, RERE, SLC2A4, AKT2, MMP1, HSPA8, TET3, ANK3, CCNL1, IFNB1, ISCU, RELA, USF2, PRKAB1, APOA5, CREB5, WNT7A, TNFSF12, MAP2K3, CBR4, ALK, EPAS1, RAB14, ATM, TBPL1, UBE2A, IFNAR1, TFPI, KRAS, RCOR1, CXCL2, ITGA6, DOCK7, ARID3A, BIRC7, TYMS, SRC, FAF1, STK11, CPT1A, MAP2K7, PARD6A, PRKG1, KDR, IGF1, ARHGEF2, NR2E1, PTPN11, PON1, BMAL1, CCNA2, TICAM1, NRP2, TOB2, PAM, YES1, ALDH5A1, ATF6, IRF1, SMC1A, BMPR2, MAPK9, GRSF1, HOXA9, TLR3, ABL2, PTTG1, BIRC5, SPRED1, FOXC1, BMP6, UCP2, MTOR, DVL1, CCNE1, PAX8, MYB, MMP11, CDH2, NLRC5, WNT3A, SEMA4D, MGST2, PRDX3, RAD52, TBK1, VIM, ACLY, SLC5A5, UBR5, CAMK2D, MMP2, RDH10, DNMT3A, JADE1, CDKN1A, DUSP1, EGF, DNMT1, NPNT, MYH9, SYCP1, MYL9, TP53, CYP8B1, HMGB1, TBC1D14, HMGA2, ITGB3, FGA, CARD11, PCDH9, GPD1, RGS2, GCM1, LAMP1, MITF, CREB1, TERF1, MUC1, LTF, BRCA2, HOXA10, PLXNB1, NDST1, PPP2R2A, SPP1, MICA, ERCC2, CNR1, LOX, CACNA1C, HNRNPU, FZD5, PLOD3, JUN, FKBP5, PTPN1, MCM8, RUNX3, NBN, MDM2, MMP15, MAP3K10

Column: mmc5.xlsx-TotalGO-Unnamed_33
Caption: Multimedia component 5
Genes (901): PTX3, DLC1, PTEN, LRP6, BMI1, HSPA8, PTPRF, RELA, PTPN2, SOD1, FKBP1B, ESR1, TRAF2, IFNB1, FOSL1, RPS7, SLC5A5, FOXM1, FURIN, RABEP1, INPP5J, IL4, SNCA, KCMF1, COTL1, KAT2B, BTRC, CEBPB, ARHGEF2, PIK3CD, GPS1, FGFR3, IL1B, CD226, FGF2, RASA1, ATF4, CCND3, SFRP2, SLC7A5, TIMP3, HES1, HNF4A, ZNRD2, RAB5B, IL18, ITPR1, NOTCH2, IGFBP5, PIK3C2A, CD68, ATM, PIK3C2B, FGF8, GLI1, CCL7, FOS, ENG, MACC1, FAS, MTSS1, SLIT3, ING5, ECM1, PKD2, NPNT, VDAC1, CSNK1A1, AGTR1, BCL11A, JAK2, KDM2B, GDF5, PRKCD, IFNAR1, ANXA1, MMP14, RND3, CXCL2, SALL4, UCP2, SPRY4, BAMBI, TGFB3, IRS2, ACKR3, CD82, MCAM, PRDX1, MYO10, TP63, AHR, DDIT4, FLOT2, PICALM, CCNE2, RAN, BCL10, RASSF1, RB1, CCNT2, CENPF, SOX2, DNM1L, FGA, FLOT1, GRM4, BTG2, STK4, CCL5, EPHA2, NOD2, KDM2A, CALCR, ABL1, CACNB3, IQGAP1, SMARCC1, RPS6KB1, NEDD4L, AURKB, NAIP, TF, BMP2, PDCD10, TRAF3, GNAI2, IGF2, HMGXB4, PAK2, IGF1, JAK3, CCNB1, TP53, P2RX5, MAP3K10, FZD5, ANK3, GADD45A, MICA, MEF2A, TIA1, PLK1, WNT1, GRSF1, CPT1A, MYH9, ITCH, DOCK7, PCGF2, E2F2, NCOA3, TJP1, HMOX1, NCAM1, ROS1, CDC42, RECK, IGF1R, ARHGAP12, NKD1, CYBB, TNFSF10, KCNH1, TLR2, MBD2, TNFSF11, LRRFIP1, TNKS2, GMNN, BRCA2, DERL1, TRIM71, TRIB3, CREB1, EZH2, CRTC1, KDM5B, CCN2, IL17A, RAPGEF2, EGLN3, DPYSL2, HOXA7, RAP1B, BCL9, CD44, KDR, SREBF1, MYLIP, PPARG, SMAD1, PEBP1, NET1, HOXA10, FZD6, WEE1, DAPK3, RAB15, ICOSLG, STK11, STIM1, PALS1, COL5A2, TBPL1, ACVR1B, BID, PTGER4, FGB, FBXO31, JUN, TNFSF13, PIK3CA, FOXP3, NFKB1, ZEB2, MAP3K8, HOXB8, MMP9, TNFRSF12A, MAP2K1, SIRT7, GJA1, ARIH2, MSH6, AR, TRAF6, EGFR, RHOB, MCM8, JAG1, HNRNPD, STAT5B, AKT1, RICTOR, EGR2, KLF2, PPM1K, SLC31A1, GSK3B, TNFAIP1, NCOA1, BIRC7, ETS2, FGFR1, GAS1, SIRT2, CDKN1B, HMGB2, ALCAM, TGFB2, TACSTD2, PSMA3, TBK1, S1PR1, MIF, NFKBIA, ARPC5, ITGA9, GATA3, RAB10, SPAG9, TNF, E2F1, CEMIP, ARL2, PCBP2, HDAC1, CBL, ELOVL1, MECP2, DMD, METTL3, STAT1, TGFBR1, EGF, WNT4, INHBB, FOXO1, GATA6, APAF1, MAP3K7, RBL2, LIMK1, CASR, CYP7B1, ITGB3, TCF3, CADM1, MYB, IGFBP2, CYLD, MSC, GOLT1B, DNMT1, PIK3CG, WNT7A, MAP4K4, PIK3R1, ADCY6, AXIN2, MMP2, ACTB, NLRC5, TAB1, NCSTN, ERBB3, MAPK14, SNAI2, POU4F2, DRD1, HMGCR, PIK3R3, SNAI1, ANAPC1, FHIT, KIF23, RBBP4, CACNA1C, DAXX, PIAS3, SNAI3, RUNX3, PROS1, ETS1, RAB23, CCN5, BCL2, ITGA5, CDC27, SETD2, LIF, CCN1, MARF1, SFRP4, TAB2, BECN1, PTPRD, GABARAPL1, JUND, GREM1, SNX6, NF1, NR3C1, RPS6KA4, IRS1, CAPRIN1, SMO, RYR3, SMURF1, MTUS1, ARPC3, BDNF, TLR4, FOXO3, NOTCH1, AGPAT2, PRMT5, MAP4K3, GLI3, PSMD9, HSPB2, IFNG, CCR1, SKI, CDK3, BMP1, NEDD9, EEF2K, AIP, CTNND1, SUFU, DLL4, MAP2K3, VCL, CXCL10, CCND1, PDGFRB, HTR2C, VCAN, IRAK1, KBTBD2, MMP7, ACVR1, ATAD2, STAT5A, FGFRL1, DDAH1, MTOR, TTK, PSMD10, CCNA2, NCKAP1, SKP2, KDM3A, CISH, ABCA1, TP53INP1, RHEB, COPS8, HNRNPU, LRP1, CXCL8, USP18, VPS18, ANG, IL17RB, CDK16, SRGAP2, NUMB, NR4A3, RAB1A, CASP7, L1CAM, FANCA, SFPQ, FZD3, PRDM1, NR1H4, CORO1A, PRKAR1A, CARM1, THBS1, HIF3A, CXCL5, AGO4, MYD88, WWC1, CCL20, ITGA6, EHD2, PRKACB, E2F6, VAMP2, MYC, ATP5F1B, VIM, SAPCD2, ACLY, DHX40, ZFPM2, PRP4K, GNAI3, NAV3, RBL1, DNAJB11, TFRC, BCL6, CHRM1, RASGRP1, VAV3, YOD1, JADE1, CDKN1A, CTNNB1, HK2, ERBB4, RORA, FGF7, USP14, NFKBIB, CSF1R, TRIM32, LDLR, SLCO1B1, SNAP25, USF2, VPS4B, MAP3K5, TGFB1, MAPK7, RAD50, IFIT2, TLR3, RTN4, TGFBR3, NKX3-1, POU5F1, TAF10, SRC, GRM7, WT1, SFRP1, TGM2, TYMS, IL10, PRKAA1, MTDH, PON1, PRKD1, TNFRSF10B, MET, ACVR1C, FOXP1, MPRIP, MSH3, ARID1A, GRB10, DIO1, ANLN, WNT3A, BAX, STUB1, CAPNS1, S100A9, JAK1, NEFL, TFAP2A, HRAS, E2F3, SPI1, DEK, GSTP1, IL12RB2, LAMC2, BNIP3, ICAM1, ID2, CHGA, PPARA, HDAC6, INPP5D, NDST1, IL6, DNMT3A, DLL1, PATZ1, POSTN, P4HB, GPD1L, RDX, PLAT, VEGFC, CHD9, ULK1, KLF4, UBE2C, PPIF, G3BP2, NR2E1, RAD23B, CD274, CCND2, TIMP1, IRF4, BCL2L11, PTTG1, ADRB1, ALDH5A1, HMGB1, PAX6, BTK, PRKCE, MRE11, KCNN4, DYRK1A, NR5A2, ERBB2, PTPN11, CDC25A, ANAPC16, IRF5, PDE4B, SMAD3, GAPDH, AGO2, PTPRO, PARD6A, ATG5, SMC1A, EPAS1, TCF21, COL1A1, MT-CO2, PRKCZ, PDCD4, SATB2, CLU, SOX9, PODXL, VPS35L, IKBKB, LAMC1, SIRPA, CDK6, CASP3, HLA-G, EPHA5, ANK2, HPGD, PTGS2, CCNE1, RUNX1, LRRC59, EED, GSR, UBE2I, ROCK1, BMP6, ANGPTL4, CDKN2A, KRAS, CKAP5, RXRA, DUSP1, CBLB, PCNA, EYA1, KIT, PKIA, KIDINS220, AMOT, POU2F1, RAB11FIP2, TREM2, EP300, RRAS2, APC, GRB2, PTCH1, CCNT1, MAPK3, XBP1, MAP2K7, CUL5, NBN, CRKL, TRADD, ZNF513, PPM1A, DHFR, YWHAZ, IKBKE, GLUL, EDN1, TIAM1, PTK2B, FZD7, PPP1CC, MFN2, HDGF, MECOM, BUB1, MEN1, FOXF2, KIF1B, CLOCK, GDNF, HOXB5, XIAP, LOX, SOX4, SULT2A1, PA2G4, RAD51, PRKDC, TSG101, FASN, MSH2, RHOA, APOE, MTA1, PCK1, DOCK1, MLH1, GPC3, BMP7, CNR1, PKP4, FOXA1, PRKCB, FADD, PDGFB, PGRMC1, MEF2C, ARHGDIB, BMPR1A, RAP2A, NOX4, PPP2R5E, TAB3, CDX2, HSPA1B, TAF9B, TRAK1, SRCIN1, CHD4, PROX1, TP73, SAMHD1, PTPN1, LOXL2, NASP, VEGFA, ATG7, CHUK, RGS2, NTRK2, HDAC2, BACE1, NAMPT, MMP15, MORC3, HTR1B, TRIM11, PSAP, RAB27A, BSG, CCR6, TRAF4, YY1, FGG, PLOD3, NTRK3, ANXA2, LGALS9, ZFYVE9, CASP8, TXN2, SRF, KIF26B, COL10A1, FBXW7, BCL2L1, TGFBR2, MCM2, HMGA2, TERT, FBXO11, CCL2, LTF, CYP2J2, GNAI1, SERPINI1, NFIB, SH3GL2, CAMK2D, PRDX3, GRIA2, CLTC, CAV1, VHL, SIAH1, LIN28A, WNT10A, FOXG1, NID1, MAPK9, HAS2, SDC4, FOXO4, RET, PIK3R2, CHEK1, EIF4A2, ROBO1, FOXC1, PAK1, TFPI2, ATR, MYH2, MZF1, WNK1, COL4A1, TBXT, CDH1, LIN7C, PER1, SLC6A4, RAF1, NR4A2, SERPINH1, INPP5A, GPNMB, LEF1, ASF1B, TCF7L1, CA2, CSF1, PTP4A3, CAB39, S100A8, KDM6B, PDGFRA, STC2, IL13, ELF5, SLC6A3, GPD1, MASTL, LLGL1, HIF1A, RARB, PAX8, MEOX2, SDC1, ARNT, MMP1, MGMT, ARL6IP5, EGLN1, SOCS1, LGALS1, AXL, CDK1, FBN2, TBXA2R, HBP1, RBFOX2, MATR3, SLC1A2, CPEB4, ARID3A, NRP2, PKNOX1, G6PC1, KDM4A, PKD1, SHC1, PDHA1, FASLG, PIM1, STAT3, UBE2N, SLC11A2, ILK, STOML2, CACNB2, STX1A, CDK4, TSPYL2, AKT2, PIAS1, COL3A1, USP13, YES1, MYLK, BNIP3L, KLF6, NODAL, APP, NOS3, PADI2, JPH2, IL12A, SEMA4D, GOLT1A, CPD, LPL, MAP3K9, SYK, PIK3CB, DVL1, RAB5A, TERF1, TWIST1, RAC1, REST, SLITRK1, CXCL12, SATB1, NANOG, MMP11, BMAL1, FMR1, PAM, SMAD2, HIPK1, MDM2, SMAD4, PHLPP1, ADAM10, DND1, PPARGC1A, JUNB, YAP1, TUSC2, TET3, TLR7, IGFBP3, SPRED1, POR, COL1A2, SPARC, PSME3, NRAS, DUSP10, DNMT3B, BMPR2, CARD10, PTK2, SET, SLC2A4, FBN1, TNFSF13B, ITGB8, KREMEN2, SDCBP, MCL1, SIX2, HOXA5
